Source: Rummagene, which extracts columns of genes from supplementary tables. Genes are given as human symbols even where the study used another organism, and not in the table's order.

Genes (17): ANTXR1, BCAM, CD9, CEMIP2, COL8A1, EPHA2, FN1, GPC4, ITGA1, ITGA2, ITGB3, LMO7, MCAM, NECTIN2, NPR3, SLC44A2, THY1
Column: ijsc-12-084.nxml--Gene_Name
Caption: to be differentially expressed between the samples cultured on different topographies are shown in **Table 2**  List of biomaterials-sensitive hMSCs markers identified from the 177 biomarkers reported in the literatureMCAMITGB3EPHA2CD9ITGA1ITGA2BCAMGPC4FN1ANTXR1NPR3COL8A1LMO7TMEM2THY1PVRL2SLC44A2

Paper: PMC6457710
